Paper: PMC11396620
Gene lists read by software from the paper's tables and supplementary files (Rummagene). Names were converted to human gene symbols, whatever the organism studied; row order is not kept.

Column: jcm-13-05254.nxml-Table_11-Affected_Gene
Genes (12): PRKG1 MYH11 NOTCH3 NOTCH1 SMAD3 SMAD6 TGFBR1 COL3A1 MYLK ACTA2 TGFB2 FBN1
